Gene lists read by software from the paper's tables and supplementary files (Rummagene). Names were converted to human gene symbols, whatever the organism studied; row order is not kept.

Genes (24): KLRG1, ADRB3, LYVE1, DUOXA1, KLK6, PCDH18, GREM2, AOAH, CHRM2, PTGER3, TAGAP, FBLN1, DES, PRKCB, KLRD1, KCTD12, CEACAM7, CNTN1, CPVL, TNNT1, FGF7, KCNMA1, NRK, SLC44A5
Column: ol-13-05-3508.nxml--Gene_symbol
Caption: expressed lncRNAs and mRNAs identified using microarray analysis are presented in Tables III and **IV**  Microarray analysis of the 30 most aberrantly regulated mRNAs in three pairs of gallbladder carcinoma tissuesCNTN1CPVLPTGER3ADRB3LYVE1KLK6TNNT1DUOXA1DESKLRG1CEACAM7NRKAOAHPRKCBTAGAPGREM2XLOC_014399KLRD1KCNMA1PCDH18XLOC_006224KCTD12FBLN1CHRM2FGF7SLC44A5

Paper: PMC5431566
